Paper: PMC7235817
Source: Rummagene, which extracts columns of genes from supplementary tables. Genes are given as human symbols even where the study used another organism, and not in the table's order.

Column: antibiotics-09-00149.nxml--Code
Caption: carnosic acid and carnosol for inhibition of agr virulence gene expression in S. aureus. **Table 1**  Carnosic acid, carnosol and rosmarinic acid concentrations (w/w) in rosemary extracts tested in this study. (NA: not available)C1C2C3C4C5C6C7C8C9
Genes (7): C9 C2 C7 C5 C6 C4A C3
